Paper: PMC4389821
Source: Rummagene, which extracts columns of genes from supplementary tables. Genes are given as human symbols even where the study used another organism, and not in the table's order.

Column: 821918.f1.pdf-2-Unnamed_0
Caption: The supplementary material included the additional information about the genes and environmental risk factors selected to explore the interactions as well as the relative sensitivity analyses carried out. The full set of the genes and environmental risk factors used in GMDR for the selection of the most informative set were shown in Supplementary Table S1. Each row of the table represented a set with linkage disequilibrium or a single SNP. Within each LD set, the SNP with the largest OR was selected as the representative of the LD set it belonged to. We also included cigarette smoking status as the environmental risk factor with other genetic factors in the potential pool for the selection. Finally, 31 risk factors in the potential pool were loaded as the initial factors for GMDR, including genotypes of 30 SNPs and the smoking status. The genotype frequency and associations of 43 SNPs with nAMD were shown in Supplementary Table S2. The minor allele frequencies ranged from 0.02 to 0.49. 11 SNPs in CFH, and 4 SNPs in ARMS2/HTRA1 were significantly associated with nAMD. Other SNPs in C3, SERPING1, VEGF, CETP, LPL, LIPC, and TIMP3 did not show statistically significant differences between nAMD patients and controls. Age and gender adjusted ORs in dominant, recessive, and additive models of the selected 4 SNPs with nAMD were shown in Supplementary Table S3. Sensitivity analysis was carried out to allow for ten risk factors in the most informative set by GMDR. The corresponding result was shown in Supplementary Table S4. The best model remained unchanged, i.e. the two-factor set including rs3793917and rs1061170 which was shown the highest cross-validation consistency(10/10) and the best testing balanced accuracy of 64.50%
Genes (6): TIMP3, LIPC, SERPING1, HERPUD1, LPL, VEGFA
